Gene lists read by software from the paper's tables and supplementary files (Rummagene). Names were converted to human gene symbols, whatever the organism studied; row order is not kept.

Genes (6): CXCL11, SSTR2, FSTL4, SPRR1B, TINAG, SEZ6L
Column: or-41-03-1521.nxml--Genes
Caption: SSTR2; and tubulointerstitial nephritis antigen, TINAG were selected for constructing the risk score system (**Table II**)  The 6 prognosis-associated genes to establish the risk score systemCXCL11FSTL4SEZ6LSPRR1BSSTR2TINAG

Paper: PMC6365694
